Source: Rummagene, which extracts columns of genes from supplementary tables. Genes are given as human symbols even where the study used another organism, and not in the table's order.

Genes (11): CCNB1, CCND1, CCND2, CCNE1, CDK2, CDK6, FABP4, FAS, GAPDH, LPL, PNPLA2
Column: main.nxml-Table_1-Gene_name

Paper: PMC11107459
